Paper: PMC11194438
Source: Rummagene, which extracts columns of genes from supplementary tables. Genes are given as human symbols even where the study used another organism, and not in the table's order.

Column: Data_Sheet_1.PDF-7-gene_ID
Genes (18): DPP4, GAPDH, APOE, NFE2L2, GCGR, GLP1R, HBA1, GLUL, GIPR, INSR, AQP4, HPR, TNFSF4, HBA2, LDLRAP1, HBG1, CD163, PFKM

Column: Data_Sheet_1.PDF-8-gene_ID; Data_Sheet_1.PDF-9-gene_ID; Data_Sheet_1.PDF-10-gene_ID; Data_Sheet_1.PDF-11-gene_ID
Genes (10): HBG1, HBA1, LDLRAP1, GCGR, GLP1R, DPP4, GIPR, NFE2L2, HMOX1, INSR
